Paper: PMC11539383
Gene lists read by software from the paper's tables and supplementary files (Rummagene). Names were converted to human gene symbols, whatever the organism studied; row order is not kept.

Column: ijmsv21p2807.nxml-Table_2-Gene
Genes (10): HDAC1 HDAC10 HDAC11 HDAC4 HDAC5 HDAC7 HDAC8 SIRT4 SIRT6 SIRT7

Column: ijmsv21p2807.nxml-Table_3-Id
Genes (9): HDAC1 HDAC10 HDAC11 HDAC2 HDAC4 HDAC5 HDAC7 SIRT6 SIRT7
